Paper: PMC11490495
Source: Rummagene, which extracts columns of genes from supplementary tables. Genes are given as human symbols even where the study used another organism, and not in the table's order.

Column: 41467_2024_53396_MOESM1_ESM.pdf-0-Gene
Genes (6): AIM2, CXCL2, NLRP3, TLR4, TLR7, TLR8
